Paper: PMC12093898
Gene lists read by software from the paper's tables and supplementary files (Rummagene). Names were converted to human gene symbols, whatever the organism studied; row order is not kept.

Column: 13223_2025_968_MOESM2_ESM.pdf-0-TNFSF15
Genes (8): CCL20, CCL3, CCL3L3, CXCL2, IL6, MMP19, SPINK1, SPP1
